Gene lists read by software from the paper's tables and supplementary files (Rummagene). Names were converted to human gene symbols, whatever the organism studied; row order is not kept.

Genes (100): ENO2 ERBB2 STAT3 TIMP1 CAMK2A PIK3R1 ANGPT1 SERPINE1 HK2 SLC2A1 IFNGR2 TEK MAP2K1 PRKCG PGK1 EGLN1 PFKL PIK3R2 ELOB IFNG MTOR AKT2 RPS6 ENO3 EIF4E2 RPS6KB1 LTBR PLCG2 EIF4E ARNT NFKB1 GAPDH HMOX1 IFNGR1 ANGPT2 PLCG1 EGLN3 EGFR BCL2 PDHA2 PFKFB3 NOS3 INSR IL6R HK1 RBX1 PRKCB PIK3CA ANGPT4 CYBB HKDC1 EGF IL6 CUL2 PIK3R3 ENO4 CAMK2G NOS2 HIF1A IGF1 IGF1R FLT1 EIF4E1B ELOC CDKN1B VHL MKNK1 PDHA1 CDKN1A CREBBP VEGFA MKNK2 CAMK2D RELA PDHB RPS6KB2 EGLN2 PRKCA HK3 TLR4 PDK1 INS AKT1 EPO ENO1 MAP2K2 AKT3 MAPK1 MAPK3 PIK3CB ALDOA EP300 LDHA CAMK2B NPPA EDN1 TF EIF4EBP1 TFRC PIK3CD
Column: mmc3.xlsx-supp_table_4-Unnamed_3
Caption: with the AddModuleScore function. A list of all module scores can be found in **Table S2**  Table S2. Module score gene lists

Genes (736): NAGK ZMIZ2 GGT5 MCL1 UBE2F SLC16A6 CFAP44 CXCL1 JMJD6 GALNT6 IL19 GDI2 MUSK TBC1D8 EIF1B RDH10 GXYLT1 NDE1 USP12 MCCC1 RNF166 SYT11 IFRD1 BPTF SRGAP2 ARRDC3 TUBA3D GCLM ADCY7 IAH1 MGST2 FAM78A EPS8 CHAMP1 DDOST RAB29 DHRS9 LAD1 CXCL6 MAPKAPK2 MCUR1 GALK1 HCK HADHB MMP1 NINJ1 MN1 CREBZF PDE4D TOM1 ACTL7B TBK1 ANXA7 NUP62 YOD1 PRR16 NT5DC3 IVD ATP5MF CHMP4B RCAN3 ARID2 GHRL MTA3 MAP3K4 SLC38A9 TREM2 TRIM41 ATP6V1D CEP350 DOCK11 IL4R RALGAPA1 SPEN LDLRAD3 CXCR5 NUMB RNF20 TJP2 RNF14 MAP10 FNBP4 IL2RA TBC1D9 IFI16 CIPC TTC23 PNPO SULT2B1 SSR1 REL RUFY3 ING5 RAB34 CLN3 WRAP73 MFAP3 TSPAN7 PLAGL2 RSU1 SPRY1 GTF2A2 NFKBIA ARHGAP17 TLR2 KATNB1 S100A6 TMEM70 COA3 SLC36A4 SNX5 SIRT5 PSMD9 BCL10 TRIP10 TBC1D10C FBXO46 RNF10 SERPINB9 ATL3 NPC2 RTL8C SDHC HMGXB4 IRAK3 NXF1 GJB2 H2BC12 HECA RLF ALMS1 CYB5R3 TNIP3 NR1D2 EPDR1 MMP10 LRRC14 FCAMR HIPK2 IL24 ASCC1 PTPN1 GUSB EIF3K SEMA3A LDHD ST3GAL1 TNFAIP6 KCNE5 HPCAL1 ADAM8 VRK2 TFPI2 TOMM40L TRAPPC2 CRYZ AP2S1 PNRC1 PLXDC2 MED13 CACNA2D4 CD9 CSF3 ICOSLG PVR DUS2 CEMIP ZMYM6 RPL39L NENF KIF27 POMP TUBA1B DTX2 PANX2 CITED4 NUCB2 PTGES SCD NBN CCNT2 NUDT18 FBXW5 WDR7 SAP30 ACKR3 TXLNA FNTA PRKCD PRPSAP1 EYA3 ADGRE3 GIGYF2 MAGED1 DENND5A SPATA20 SCPEP1 CCDC112 TNFRSF6B PPP1R15B BZW1 ZNF649 ISCU AKR7A2 TRPV2 SLC2A14 PON2 DCAF7 FBXL5 C1QTNF1 CSGALNACT1 IL1B TEX264 UBE2Q1 CLEC4D BEX3 TFPI ACSL1 VCF2 MYH11 SLC16A10 MBTPS1 PPIF CASP5 SMYD4 PCYT2 USP34 UBA3 MRPL48 ZSWIM4 CYTIP IDH2 GCH1 LRIG1 TNF CALN1 NSDHL MTO1 ELL2 ACYP2 ADARB1 IL1A SLC18A1 NKG7 ZNF28 POLDIP3 HCST STAMBPL1 KCTD21 DENND4C PHF10 NLK METTL9 CYP26A1 PPP1R8 PRAM1 CUX1 CEBPA TBC1D3G TFAM PPM1M CRAMP1 ZNF696 PIGT SUCLG1 ZBTB2 ABCC4 PSTPIP2 DMXL1 LIN7B NSMCE4A SIRPA HAVCR2 VAV1 GK5 FERMT2 MRPS6 VDR PFKFB3 BCL2L2 CTSG MCTP1 MAP1LC3A NHLRC3 FAM174A PREPL EGLN1 PPA1 RNF181 NFE2L3 FYB1 RAB3IP NR3C1 ABTB2 PCM1 CD48 U2SURP CLTC IFI27L2 PPFIA1 CLEC16A MYO1B CHST15 CA12 C1RL NAMPT CLEC12A PDE8A CLDND1 TBCE IL32 PGM5 TCHH RASGRP1 ARHGAP18 ATP6AP2 GRAMD2B SLC39A3 PHF20 SLC25A16 CDC42EP5 LPIN1 G0S2 IRF2BP2 ZNF232 IL3RA ERICH1 DNER MBOAT1 CLEC4E SOX4 TENT5A NF1 ZC3H12A PPP3CB SEMA4D FOXC1 PRNP LOXL3 PNPLA8 AP1S2 GRAMD1A PRORP SNX2 SF3A1 ITFG2 SNTA1 PLD3 FAS IL6 RFX1 PHF20L1 TNFRSF10D IL23A ZNF22 HIF1A MNDA S100A12 MYL5 SIGLEC10 CUTA EBI3 ZFAND5 PRRC2C CD164 LIN54 COG7 SLC5A3 B4GALT4 PPP3CC MYPOP CD2BP2 HNRNPH1 UBL5 JARID2 ZNF281 PDHB SEPHS2 SAMSN1 ME1 NNMT GLIPR1 XBP1 CYLD CCR7 CYP1B1 OCRL TMEM218 TUBE1 PTGER2 ZBTB3 GOLM2 PLEKHG3 SIRAL1 LINS1 METTL13 SLC25A28 NCF2 RPUSD3 PPP1R18 QDPR SLC7A8 PIGV CHPT1 CD36 TMEM237 TM2D3 DDX24 GRHPR UGP2 RPAIN B4GALT1 NBEAL2 RAB13 LRRC8D NFE2L2 C2CD4B NFATC3 MFAP5 EZR ASTE1 H6PD CHKA EBF1 B9D2 USP14 SLC25A37 TMEM167B PUS3 SETDB2 SLC35H1 ACAD8 CALM2 DCXR ZKSCAN2 H2AC6 ZFX BIVM TWIST1 ANAPC11 HDDC3 ACP5 FEM1A RAB27A CST3 SLAMF6 ZBTB10 SPIRE1 PIAS3 SHROOM3 IL36G PDCD1LG2 PGGT1B TMEM205 TRAM2 UBB SNAI3 PRDM8 MCM9 RNF145 SPRED2 ENTPD4 IMMT SRD5A3 ALG6 NBPF1 LGALS3 RIPK2 ZNF805 HCFC1R1 RAB8B TNFAIP8 P4HA1 MLLT6 SLC38A7 NBAS MPZL1 PARP10 PIGA PTGS2 AGK DHRS7 ZMYND15 SELENOM DVL3 ATP13A3 LSS LIPA SEMA6B NR2C1 CES3 MAMLD1 GPNMB NCSTN QSOX1 TDRD9 P2RY11 ANKRD36B SUB1 DIDO1 SIK3 A4GALT CSF2 TNFRSF10B TWSG1 VSTM1 SLC9A6 CYP3A5 CD52 HMGCL TM4SF1 DHDH DCTN6 UBR1 CTHRC1 WTAP LRRC38 DDIT4 VAMP4 LAMC1 SLC9D1 IL18BP MYO1D SRPK1 BTG1 CCDC127 ARL2BP USP13 POLE4 ADORA2B BTN2A1 RRAGB DLEU7 FSD1L CATSPER1 CYFIP1 GCLC SMARCAL1 AMPD3 TMT1A RAF1 ARRDC4 SMOX ELF1 DUSP23 PCNX1 NAB1 AIFM1 MPC2 TMEM101 SIGLEC5 TMEM132A UBAP1 NHSL3 BST1 TNIP1 STAT4 CDK18 TAF10 CEP170 FYN NEU4 PCMT1 PDE4B SOD2 EHD1 RNF144B SLITRK4 SLC10A3 ANXA2 DEF6 SLC66A2 PPP1R15A ZNF35 GLYR1 LRP11 APBA3 YIF1B CFAP36 VEGFA H2AC20 TREM1 MAP4K4 COL7A1 ITGB8 PHETA1 OSM VPS26C PIK3CB ARL5B PM20D2 TUBA1A MAN1B1 CYP2S1 DYRK1A ITGAV CISH TMEM236 DERA CRISPLD2 GZMB FFAR4 GPR132 BMP6 CDC14A SRSF12 ASCL2 ADORA2A KRAS SIL1 ADCK1 ARL2 MED19 ITGB3 GFPT2 HADHA TIMP2 ZC3HC1 CBX4 WASHC3 NIPSNAP3A CACNB3 MED6 ATP5PD NTRK1 SSBP4 SAR1A PTPRJ FBXO30 WASHC5 PPT1 NT5E SYN1 H2AC18 TRAPPC2L DUSP10 HAGHL EREG RPS6KA1 EDDM3A PTPDC1 PMFBP1 PILRB SLC37A1 FJX1 AGAP3 ABHD17C RGS12 TRIT1 MMUT CXCL8 C2CD5 ZFP82 ANKDD1A CDK2 PTPRO NDUFS3 ACSL4 LRRFIP2 FHIP1B VPS45 CBLN3 CRKL P2RX1 TMEM144 NBPF14 RABGEF1 MXD1 CEP135 MYO9A ZBTB17 TBC1D4 PPBP TM9SF4 HEY1 PTPRF GLIS3 VAT1 ADCK2 RPGR TMC6 OSGIN2 TGIF1 IRF8 NSUN7 LAMB3 SLAMF1 SPTY2D1 KMO PTAFR SRGN ZYX PID1 KCTD5 ALDH3A2 MPRIP SAXO6 FPR2 MET GATD1 F11R POFUT2 NADK LEPROTL1 ING3 PHF21A SIX5 PLAGL1 NUAK2 AZI2 TMEM168 ZFY PSPC1 CLOCK CYB5R2 SIAH2 DOP1B CXCL16 UPB1 MAPKAPK3 RFTN1 CCL20 FAM124A ARMCX6 OSBPL3 MYBPC3 NUPR1 RCN2 RAPH1 UVRAG ZNF451 MSRA SLC44A1 MAN1A1 SERPINB1 PSME3IP1
Column: mmc3.xlsx-supp_table_4-Unnamed_4
Caption: with the AddModuleScore function. A list of all module scores can be found in **Table S2**  Table S2. Module score gene lists

Genes (89): STOM STON2 GUCY1A1 SERPINA5 HEPH CTNND1 MMRN1 CCNH IRAG1 ADGRB3 ATP7B HEMGN MYCT1 MYH10 PRKAB1 MTHFR PLAGL1 NDFIP1 PBX1 ATP6V0A2 ASNS HHLA2 RNF24 DDI2 GNA14 HDAC7 PLAT ABCB4 PITHD1 TESPA1 EYA3 TOX CSF1 ACSL1 TEC FHL2 PRKG2 MAST4 ZMYND8 RAB27B ALOX15 TPM1 ZNF214 NHSL2 MPIG6B PTGER3 KLF11 DLK1 GATA2 ZNF33A RAB6B PRKD1 TRPC6 DST ALDH1A1 KLF1 EXTL2 CD84 EHD3 SLC40A1 PGAP1 TNIK TJP2 NDUFC2 DSG2 THRB NFE2 FOXO6 WIF1 GRB10 PTGS1 RIPOR3 GFI1B LIMS1 HLF MEIS1 CLU KDM5B ARHGEF3 CPED1 ZSCAN16 ITGB4 TEK GRID2 SH3RF2 MED12L ZNF521 KALRN LMO2
Column: mmc3.xlsx-supp_table_4-Unnamed_5
Caption: with the AddModuleScore function. A list of all module scores can be found in **Table S2**  Table S2. Module score gene lists

Genes (454): ADNP2 GRN SSR1 PKP2 SLC36A4 ZBTB34 SLC25A29 NRG4 NDUFA3 CIMAP1B VAMP5 HSPA5 PDK1 S100A9 BLTP3A EXOC8 HEATR3 PIWIL4 DGCR6 VAMP8 IL6R EIF4EBP2 RASGRP2 ZNF787 CHID1 SRGN DGKQ PDXK KANSL3 NELFB RNF217 MAFK GNS RAB40C SLC4A7 GSTCD IGSF6 MAPK12 RFNG STK11 MRPL33 PEX6 KBTBD11 ATP6V0B EME2 ZNF593 LENG8 VAT1 ARAP1 STIMATE ZG16B MPO ZFAND5 ZNF438 RPN1 MOGS EREG KRTCAP2 TSPOAP1 PYCARD TLR2 DEFB1 CLEC5A PRDX5 LRP8 SERPINB10 FKBP2 RAB32 HCRT SMCR8 GPR160 IL1RAP CTDNEP1 MNMIP1 AP5B1 FKBP11 IRAK3 METTL26 OTUD1 FOCAD CLEC12A MGST1 MZT2B FUT4 CDA RETN PRRT4 CAPNS1 UBE2Q1 ATOX1 ADAP1 PCNX1 RAB40AL CD93 NPEPL1 TRERF1 GPI SLC38A2 P2RY13 SAP30L NDST1 CLK2 RNASE2 B9D2 FTL ATP5ME PKD1 BCL6 CYBA RNF175 KLHL15 LY75 UQCR11 TRIO SEC24D RBKS NDUFB11 AGFG1 NAGLU TNRC18 TOM1 PCNX3 NUP205 FEM1C MYL11 PGLS COPS9 PPP1R12C AMMECR1L AZU1 QKI SEC61G GOLGA8N JUND HNMT ADISSP NLRP3 HEATR5B ITPRIPL2 LYST SLC22A15 BRIP1 PDIA4 PLAUR ARSB TBC1D10B UCP3 ERO1A MXD1 LRP3 WDFY1 ZDHHC24 OCLN UBA52 UQCRQ EMB PILRA ADA2 PET100 NCEH1 CST7 PPP1R27 CREB5 SCO2 TMEM107 ADCY9 RHOQ CLEC7A LAMTOR4 CLEC11A MAP3K1 BHLHE40 DCTN4 CD302 CNIH4 NUP214 RBMS2 TREM1 KLF4 IGFBP2 NSF ZNF865 PJA2 DCUN1D2 SUCNR1 CPA3 SLC38A12 APOBR CEACAM4 INTS1 MEGF6 PJVK PPIB PLAC8 CITED4 ADAM15 CERS6 PITPNM1 PHLDA1 GALNT3 MTMR6 PXYLP1 EMILIN2 CHM CENPB CYSTM1 SLC75A1 MS4A3 CSTA FBXL19 CEACAM6 FOXK2 SLC1A3 PRSS21 CLPTM1L HLA-G NDUFB1 CTSG TENT5A CRAMP1 CPD ABHD17C PRTN3 ZMIZ2 KLHDC7B CHSY1 USP25 CD1D HSPA4L HSP90B1 FHIP2A NDRG1 TIMP2 BASP1 AGO4 ACBD3 PBX2 AZI2 XPOT PIKFYVE NOP9 B4GALT5 ZER1 MROH6 ESYT2 HIPK1 RP2 DMXL2 LMAN1 MLLT1 SUCO MCEMP1 MTARC1 TMEM160 CCDC9 SERF2 AGAP3 HIPK3 DNHD1 AGTPBP1 TNKS2 SLC36A1 ATP5MC2 COG3 FBLN5 GLS RAB20 TFEC KDM5C NDUFB7 AGTRAP SOAT1 DUS1L HYOU1 PALM HOMER3 NAIP TPRN JAG1 TDRD7 NICOL1 BRICD5 SLC7A1 LPCAT2 LAMB2 CEBPD KIAA0930 VMA21 S100A8 ATP2A2 SSR3 SLC2A5 MCL1 UBE2M DNAJC13 GPCPD1 SELENON MSRB1 SERPINB8 RNASEH2C RELCH COX4I1 PRDM8 SSR4 ATG7 PKN1 LAMTOR2 BLTP2 LYZ SLC39A11 ALDH3B1 FAM174C FUOM RASSF4 DGAT1 MYDGF MFSD12 HBEGF DGKG PCBP3 SLC27A4 DNAH1 NTNG2 KCNE3 MICOS13 NDUFA11 TRIB1 NDUFB2 OSGIN2 SEC24B TOP1MT QSOX1 RECK ATP2B1 NDUFA13 CEBPE PHPT1 FIZ1 MRC2 TMEM258 SEC16A SIPA1L3 MRPL23 ATP5F1D PINK1 FNDC3B HAL IRAK1 CANX CHRNB1 F13A1 EFHD2 UBP1 MEGF8 SPCS3 SDF2L1 NT5DC2 MBNL1 SLPI RANBP2 SNORC MBD3 FGF13 ATP5MK GANAB RGCC TIPARP LONRF1 NMB SELPLG HSPA13 DEFA4 MIB1 PHKG1 ZDHHC19 OCRL RBM15B CDYL2 RAB3D AP2S1 AKAP11 FGFR1 JDP2 TYMP ZFP41 CALR ZSCAN5A CAPN15 CRTAP RFLNB SLC39A9 CREB3L2 ELANE CHCHD5 MNDA FCN1 P4HB MS4A6A ATP6V0C S100P ENGASE TMEM170B ROMO1 NPW RNF181 ARFGEF1 RHOU EDEM3 PHC2 TPP1 GYS1 PLAGL2 UQCC3 HGF NPTN ERLIN1 TMEM208 TRAPPC5 SIPA1L2 OAF ELOB CCNYL1 HSPB1 RNASE3 FNDC3A EGR1 ATP5MJ IFI27L2 MSL1 FBN2 PHKA2 DNAJC5 IGF1R PRSS57 FOSL2 TBL1XR1 CFD INTS2 DOCK11 ADAM9 ACTN4 ATL3 LAMC1 HIGD2A MICOS10 BPNT2 SAP30 WDR97 COX6B1 DPM3 SEC31B FAAP20 RNF144A RAB44
Column: mmc3.xlsx-supp_table_4-Unnamed_6
Caption: with the AddModuleScore function. A list of all module scores can be found in **Table S2**  Table S2. Module score gene lists

Genes (572): PTCRA NIPA1 ATP11B KIFC1 ARHGAP33 GABARAPL2 PIK3R5 SEC11C CTSZ NCAPG2 TENT4A MGAT4A CYP46A1 MAPK7 RING1 CREB3 GBF1 SVIP APH1A SIN3A ZFAND2A CEP120 PLD4 SNX9 SP3 MAP1A ICMT CEP152 COX17 HLA-DRB5 RAP1GDS1 ZDHHC17 TAP2 TUBB KLLN CADM4 RER1 APP PPM1J MKI67 CDK5RAP2 RPGR RNASE6 CCSAP NFYA SEMA7A RCAN3 STRADA PTPRS TNFRSF21 MAST3 IKZF1 CLEC4C SEC23A H2AZ2 GTSE1 POLB TGFBI TASOR DDX47 SNX16 SPAG9 SMPD3 MAPKAPK2 TRAF4 SGSM3 H2AC20 DIAPH3 CEP85L STK11IP SFMBT2 VPS13C MS4A4A ZFYVE26 TUBG1 SPC25 DNAJA1 LPGAT1 PRMT7 INAFM1 ATG12 ALMS1 FBXL22 MPEG1 SRP14 ERLEC1 MASTL SKA3 CEP350 CCDC186 PIP5K1A COPZ1 DENND4B RAD51AP1 UBXN4 DERL3 PSENEN HMSD ITCH IRF8 MDFIC H1-4 ARHGAP4 IFT20 ARID3A DMTF1 NSD2 P2RY14 ZNF519 RBMS1 DYRK1A MAMSTR SCT SPSB2 LHFPL2 KIF11 STAMBPL1 CHMP4B DPYSL2 TMED10 LMBRD2 UBE2E2 NCAPH2 BCLAF3 BRI3BP PDGFC ZNF730 RNASET2 SUZ12 AP1S2 ALG2 RAB4B KPTN FANCD2 CUL4B IDH3A TGOLN2 SLC15A4 NDUFA7 TMEM8B PRKCD SASH3 MYO5A GDI1 SYS1 PLP2 SKA1 TPM2 POLK ZCCHC8 RAB11FIP2 ASPM ZDHHC13 PRMT2IP H1-5 CARMIL2 OGT SHCBP1 SKAP2 SH3D19 E2F7 METTL4 MAP7D1 IL6ST ZMYM6 NCKAP1L LRRC37A2 IL3RA SFXN5 NPC2 ZNF384 HNRNPUL1 FLNB FNBP4 CCDC12 NEK2 UBR2 PHF20L1 TBCC MELK ECT2 LILRB4 ZNF791 COPE FIRRM SMC3 WDFY4 PACSIN1 NAGA ZNF335 ANGEL2 NUP160 CCDC88B MLF2 TATDN3 CYBB BTAF1 STRN3 BUB1B ZZEF1 USF2 ACBD5 STN1 PIK3CG CDK2AP2 COBLL1 NGFR ARHGAP24 CCDC88A CEP43 H4C8 CDCA3 ACYP2 KIF20B SORT1 ZNF592 ZBTB33 PDPK1 ADGRG5 C15orf61 SPPL2A FOXN2 CTSB MED30 UBFD1 RASSF2 CLIP1 TMEM41B IQGAP1 GGA2 ST6GALNAC4 MSH5 LGMN DENND5B KBTBD2 CYP20A1 SIDT1 MIS18BP1 CYRIB ATP6V1E1 TOP2A MARCHF1 H2AC11 TM9SF1 RALGAPA2 C21orf58 MTMR14 FOXJ3 SLC25A14 MARCHF7 NEMP1 MIA2 TM2D1 RNF145 LSP1 MIDEAS SPCS1 RNF122 ZNF212 SMURF1 ZNF487 SEC61B SERPINB2 SSR2 SEL1L3 AKAP9 CENPE SELENOS ARHGAP11A ERCC1 CDC25C DEPDC1B INPP5F CYTH4 ARSA ZDHHC12 CSGALNACT2 CCDC18 RAB11B MED14 RBL1 TUBGCP3 ADM2 PTBP3 KLHL20 MAN2B1 GPR137C NR2C2 HYI KNTC1 CORO1C HPS3 SCAF11 N4BP2 PLPP1 STRN4 RUFY3 DGKZ ANG TM9SF2 CSF2RA PAFAH2 FAM76B EIF5A2 CIT RAI1 TUBGCP6 GAS6 SMCO4 TMEM39B ZBTB10 SGO2 MROH1 NAPA SHD SMURF2 HS3ST1 PRC1 ALDH2 PFKFB2 SNAP29 NCAPH ABHD12 ESPL1 ARMCX6 MPHOSPH9 ARF6 HERC5 ATXN7L3 CD2AP SPC24 DIP2A PHTF2 TMPO KIF17 IRF2BPL SNX18 ZFAT MARCHF9 DOCK8 ZNF417 ATP6V0D1 ZNF143 TMEM109 CORO1A JCHAIN FBXO5 SMIM13 PBX3 INPP4A PI4KA SUPT5H PLXNB2 FBXO11 HPS5 IGFLR1 ZNF449 UGCG CDH23 STT3A ENPP2 SLC20A1 TMED5 TRNAU1AP NUDT22 TMBIM6 GEN1 MYL12A CLIC3 LMNB2 RIPK1 ACSL3 SRGAP2 UBALD2 BTLA SLC2A8 PACC1 NOTCH4 CD180 RRAGC DNAJC27 PIP4P1 NCAPD2 TCP11L1 RELL2 CDKN2C DAB2 SLC16A4 SLC7A5 SH2B3 SLC25A28 C12orf75 ZNF668 CBX6 CD68 SPAG5 TLR6 NAGK CARD11 DMXL1 KLC1 NFATC2IP CDK1 VASH2 SFT2D2 SLC67A2 SETD5 SDR39U1 ANTXR2 NUCKS1 ZKSCAN5 ARL4C PBRM1 OPN3 EBLN2 CHPF DHPS ELF2 NUDT17 TAF5L ETV2 RRBP1 HACE1 VEZF1 JAML MYO9B ANKFY1 ADD1 LILRA4 HELZ LMF2 PREX1 CYP2U1 GAPT HERPUD1 RBL2 CAMSAP1 FRYL HMGXB4 NUSAP1 RNF113A MRTFB SMYD4 SCARB2 UVRAG CEP55 CFAP119 CNPY3 UBE3C NIN MPPE1 GZMB SUSD1 ZSWIM8 ANAPC15 BLTP3B CCDC50 SLC35F6 SERTAD3 MTDH PTS PIAS3 MYL12B U2AF1 RTKN2 SLC71A2 VEGFB MAPK9 RAC2 PCIF1 ZNRF2 ACTR2 NUDT1 ALG5 ANLN DUSP5 TGFBR2 DOCK2 DNAJC1 C3orf62 BMF FAABTP EXOC6 BRCA2 TRIOBP MAGT1 KCNA5 MED15 SEC61A2 TACC3 ARHGAP11B AP3S1 HIVEP1 TACC1 MPC1 RAB11FIP1 AURKB RASGEF1B SHQ1 CCP110 ZBED8L MAP3K2 MAP2K1 TNNI2 PRR11 ARCN1 OTULINL PAXX MYO9A TMEM39A KNL1 POLG SPICE1 SLF2 RMC1 NNT FMN1 NDC80 PALD1 ATG13 TMED2 DEPDC5 KIF14 ST14 IKZF4 ZWINT ATAD2 PARP10 SLC39A10 IRF7 TCIRG1 LMAN2 INCENP DNAJC25 TUBB6 TP53I11 FBXO43 NAA40 DYNC2I2 SLC38A10 CDCA2 PRRC2B CEP97 LIMK2 ACAP2 MMD SUMO4 UNC93B1 DRC10 SRPRA AKAP13 POLR2J2 ITM2C CEP78 MAP2K6 AP1S3 CRYBG3 SPCS2 PROC KCTD5 RBM44 PLEKHG2 CLASP2 DCPS IL18BP PTPN1 H2BC13 MON2 TAF8 CKS1B CHMP5 GRB2
Column: mmc3.xlsx-supp_table_4-Unnamed_7
Caption: with the AddModuleScore function. A list of all module scores can be found in **Table S2**  Table S2. Module score gene lists

Genes (124): SCPEP1 IL13RA1 VASH1 NXT2 WDR26 PLBD1 EIF2AK4 AKNA ACOX3 SLC61A1 RC3H1 ELF4 MAPK3 RSKR NOD1 UBXN2B ADRB2 TIFAB EAF1 TYROBP FKBP15 SETD1B ZNF641 S100PBP PEDS1 B3GNT7 B3GALT4 AHNAK GPR183 ANKHD1-EIF4EBP3 PAK1 TMEM81 DTX4 MYO18A ZNF777 MEF2D VPS41 ITGAX SOWAHD KCTD12 ATP2B4 CCDC157 PASK RALGAPA1 ZNF736 LPXN AGER S100B PTPN9 ZBTB3 MS4A7 UBL7 RAB33B ZNF320 ABR CD86 TNS3 SAMHD1 FCHSD2 MBTPS2 UVSSA SBNO2 GPRC5C STAC3 RAP2A MSANTD2 RAB31 BIK RUNX2 EXTL3 CLEC4A PPIP5K1 FGL2 TPH1 HDAC9 SSH1 RBM47 ZSWIM1 UPK3BL1 SEMA4A CERK FAM177B ZNF575 WBP1 EPN1 AGAP5 SLC27A1 ATP13A1 C9orf72 CFAP410 NCF2 CCDC154 IL17RA FBP1 ZNF621 GOLGA1 PROCA1 ZBTB41 DHTKD1 TRIM41 RAB4A TRDMT1 UTF1 LGALS1 KCNE5 ZMYND12 GABARAP STK38L EFNB1 GNAI2 GPX1 CSF1R MTM1 SPECC1 TSC2 GORAB RTN4RL2 APAF1 FBXO46 TEF HSCB ZNF236 SLC46A3 ZNF816
Column: mmc3.xlsx-supp_table_4-Unnamed_8
Caption: with the AddModuleScore function. A list of all module scores can be found in **Table S2**  Table S2. Module score gene lists

Genes (796): HDX BMERB1 TRIM73 NUDT14 TRPS1 FBXO44 XRRA1 TCEAL2 CRYGD DPYSL3 PHLDB2 TIGD1 NPM2 OXT CBX7 NIPAL3 CEP126 CXCL8 DUSP18 CPED1 PABPC3 DDIT3 ADAM28 DNASE1L1 PABPC1 HOPX PADI4 RSL1D1 MAP1LC3A EIF3G TSPAN2 JUN CFP EEF1AKMT3 JHY LY6G5C PLAG1 CLEC2B EFCAB14 NOG PRR5 LRRN1 SYT5 MSRB3 CREB3L4 OBSL1 PATJ KLHL9 DSG2 MIEF2 C17orf67 ALG13 FBXL18 KHDRBS2 MMAA BST2 SIK3 SLC35G2 SAT2 LMO7 CCDC102A CCDC57 PRSS27 ZSWIM4 ZNF503 CD164 RPH3AL PLAAT4 ZNF165 ZNF433 BIRC3 CLIP4 NEK3 PRPF40B HOXB4 TMEM140 MACC1 ANKRD6 CASP4 GSTO2 TMEM144 PAQR7 MECOM STARD9 GCNT4 UBOX5 H1-0 MPHOSPH8 TSPAN31 L3MBTL4 SLC1A6 HEXD CCDC102B TMEM98 TLCD2 FHIP2B MLF1 PHF1 MRNIP SPATA20 SCRN2 MBOAT7 SRSF5 PER1 HMGA2 EFNA4 ZNF334 NACA2 CAPN7 SERPINB6 SLC16A7 CES2 ARMCX3 C1R ZNF677 MAGED2 ZNF354A NAPB FAM219B C1RL ANKRD42 FOSB BNIP3L RAB13 DORIP1 ZNF844 COMMD6 CAMTA2 CD244 PIK3IP1 RGL2 BSPRY TNFSF12 EIF4A2 EVI2B EIF3D HHEX IFITM3 GATA3 AKT3 MPZ CHIC2 INTU MANSC1 SNURF PAQR6 TK2 VILL CCDC171 RAB37 DHFR2 ANKRD49 MLH3 C1orf162 CAPS PCBD1 FOXO3 PRKG2 NUDT16 RNF220 MPG INPP4B TMOD2 DPEP2 ZNF219 HOXA6 CRYZL1 HTR1F ZNF302 VWA5A TRIM4 ZNF148 TBC1D8B GPRASP2 NKIRAS1 SLCO3A1 FNIP1 ZNF880 MDK TSC22D2 PCF11 TIMM9 PGBDF TMEM168 NBEA KDM6B DTX3 KHDC4 FHL3 TAF1D ZNF583 CHPF2 ZNF391 FAM222B ZNF546 TMEM91 SPMIP4 ZNF654 KRT8 FOS NANOS3 CIRBP RXRA LRBA CFAP68 AP3M2 CBX2 LDAF1 SPP1 PRPF6 LPP SESN2 PRXL2C CCSER2 ZDHHC21 SERP1 TVP23A HERC3 C9orf43 ZNF14 EGFL7 CELF2 PDE6B PTGER4 SOCS5 RIMOC1 PARP3 PDGFD C3orf80 IL15 ZNF83 COG1 EIF4EBP3 DNAJB6 CHMP2B HSBP1L1 KICS2 THNSL2 NEU1 TFE3 CNKSR1 ZNF394 MARF1 LYSMD2 TOMM7 SYMPK TPBG PNRC2 BIN1 ZNF264 ENPP4 STMN3 RAB33A GLIPR1 SLC25A30 RACK1 PNMA1 ELAPOR2 HOXB5 GLMP PRMT2 ARB2A CFL2 TSPAN10 FTH1 SAMD9 MX2 RBPMS RABGAP1 DZANK1 EIF3L SERINC1 TMUB2 NRIP1 PLD2 ARHGEF17 SELENOP IL18 PTPRM DST SORBS3 SESN3 PREPL PHF20 MAPK8IP3 CARMIL1 ZFC3H1 SULT1C4 TNNT3 BEX4 TRIQK SWAP70 PLEKHA4 ABCB1 FAM133A ARMCX2 PDLIM2 NPHP3 RASA4 COL24A1 LIPE MMP28 DUSP15 NR4A2 PRRT3 TUBA1A CFAP210 ZNF780B FOXN3 LRP6 RIMKLA IFT70A GPR146 FGGY DAPK1 SERF1A BAG3 ACAP1 EMCN CYB561 AIF1 GASK1B PIGM AVP SLC6A16 PIGZ CTSS WNT2B ZNF234 DUOX1 FBXL8 CD44 ABHD1 TRMT10B RTKN SEPTIN6 HOXA7 C19orf73 DNASE2 ACBD4 IL27RA ZSCAN30 ZFP90 CCDC7 ARMCX1 CYP3A5 FAM184B FHL1 ZC2HC1C TFPI SYT1 ARHGEF40 LIPA SMOX ZC2HC1A CLDN15 NICN1 CD109 IGBP1 ZFHX3 CFH SHISA2 CCDC159 STX3 TSPYL5 B3GNT5 ANKRD28 ZNF581 IL12RB2 RSRP1 TMEM38B GALNT11 EIF2S3 SCRN1 ZNF667 STAT4 NACA LAPTM4A ZNF461 USP51 THBS3 PORCN C1orf216 RBCK1 CSAD NIPAL2 TSPYL2 VIM EIF2A GLB1L SLC17A5 ZNF571 RAB9B MAP3K6 ZNF491 FSTL3 ADAM8 LDLR CHRM3 ZNRF1 RIPK3 RGPD5 ATP1B1 ANXA4 KPNA5 LST1 MAP9 IL17RC POLG2 DUSP1 LRRC23 MYCT1 DPEP3 KANK1 RAPGEF2 IDNK TAMALIN AOPEP STARD10 BCL2L2 NYNRIN KDELR1 CATSPER2 MAML3 C19orf38 ZNF37A NFKB2 PDE4DIP BAALC ANKRD65 DNAJC4 PROM1 TM4SF1 RNF11 CTSF DLK1 WDR35 CLIP3 HOXA3 TSPYL1 CCDC146 SWSAP1 ABCA5 F11R PCED1A SELENOM ZNF462 SHF POU5F2 TESPA1 ROBO4 EBPL GNAI1 PTGS2 CYYR1 TLCD5 STXBP3 PRKAG2 BEX2 ZNF597 KRABD2 PGLYRP2 GRINA DYNLT3 SAMD9L DNAJB9 TMEM163 ETFRF1 BIVM ZNF568 MAFF UCN SSBP4 CYLD CYB5R1 SIL1 PLEKHA5 CEP68 ZNF322 ZXDB TMEM17 PDE6G SNX21 RSL24D1 PTPRC MEIS1 ZNF552 ZBTB20 EGLN3 UBE3D TMEM125 UCHL1 IER5L ANKDD1A ZNF277 PPP1R15A ETV5 IDS SVIL ABRAXAS1 SCN9A CD52 FRMD4B DCAF16 ADGRG6 PTK6 SAMD13 SYPL1 SPINT1 HSPA1A RNMT CNOT4 CALCRL ZNF324 ZNF329 ZKSCAN1 ARL14EP PGBD4 NT5C3B PFDN5 STAT6 ZNF331 SLC16A11 YES1 ZNF521 CEBPB TMC8 ARHGEF3 CCDC184 TTC28 TM2D3 STING1 ACVR2A PRR15 TNFSF10 ZBTB37 TCAIM ABLIM1 HSD17B11 MYH11 UFC1 BCL2A1 CCDC175 FZD1 GPATCH2L NPDC1 CBFA2T2 NHSL2 TSC22D1 CATSPERG NDRG2 ATF6B KCTD11 FAM171B DDAH2 ARMCX4 PRRT1 MYADM PGPEP1 CISH CARD8 TSC22D3 TLR3 L3MBTL1 RSAD2 AASS MLLT3 ZNF445 FXYD5 PGGHG CES4A TCF7 SCARF1 TMEM42 CCDC30 PRR4 CLIC2 ZNF20 ROBO3 HELB ZFAND1 PPP1R3B TBC1D25 PFN2 RNF215 ZSCAN21 HES1 SPMIP6 ARRDC3 ICAM3 FAM227B VPS51 CAPN12 ARG2 TMEM150A ZNF358 SPEF2 PRKD3 NKAIN2 BMPR2 FMO5 COL9A2 CTSO LDOC1 KLHL3 SKAP1 KIAA1191 ABHD14B ZBTB8A HOOK2 ARHGAP15 NKX2-3 IQGAP2 ZNF709 CEP70 GNA15 POMGNT1 ZCWPW1 ZNF662 PCP2 SPAG8 ACACB MTURN ACOT11 FBXW9 BCL9 PHLDB3 TATDN1 TAOK3 GGT7 FBXW11 TMEM59 NAP1L3 SOCS3 BEX1 EIF3E EEF2 ZNF501 STAT3 SPATA2L PNRC1 LONP2 NAP1L5 DOCK6 ELMO1 RIC3 BEX5 PIK3C2A ANKAR AFDN NBL1 C1orf21 KRT18 SORL1 PRDM11 GINM1 ZNF189 ZNF467 CLEC9A ZBTB21 EXOC7 SENP7 H2AC25 CHST13 CALN1 PURB IFI44L ITGA9 ZNF429 SCN1B LETMD1 IL12A CCDC42 ZNF32 SETBP1 LETM2 EID2B PCNX2 CEACAM1 EEF1A1 RLN1 SYTL4 CDK18 NCKAP5L CLN5 FAM169A ZNF525 FAM174B GCNT2 UXT HSD17B14 CRHBP TNS1 HLF USE1 UQCRB RHOC ZSCAN18 GABARAPL1 CAVIN1 RGP1 MMP2 PTMS ERICH1 ATXN3 CHST12 PLD3 RBM23 CHIC1 CD300A ZNF426 CAMLG VN1R1 CRTC2 EVI2A RBMX2 ZNF415 ZFP36L2 ETV3 ZBTB4 NFKBIZ ATG16L2 SCAPER NEK5 NFATC2 GCC1 NBEAL1 SBDS ARSD RASSF6 CNN3 GPRASP1 SERPING1 CXCL2 VPS8 ZNF561 ATP6V0A1 NME3 GDPGP1 NOP53 ZNF879 HINT1 NPR3 IGF2BP2 POLI NOA1 TMEM67 SLC38A6 PLEKHB1 OPTN NR1H3 NFAT5 FAM47E ERLN CRYL1 NEU4 LPIN1 SPATA7 SAMD10 AP1G2 H2BC21 STX12 RGS14 TRIM23 ALDOC ZNF181 PLOD2 RNF125 ID1 ZNF274 CRELD1 AGAP2 EID1 ZNF425 LYRM9 HOXB2 BEND7 COQ10B GUCY1A1 ZNF404 C11orf71 ZNF573 ZNF267 MAN2A2 TAB2 HYPK PPM1N ICA1 TPT1 KLF5 SMDT1 SLC16A5 CROCC ZNF136 LIMCH1 HSPA1B
Column: mmc3.xlsx-supp_table_4-Unnamed_9
Caption: with the AddModuleScore function. A list of all module scores can be found in **Table S2**  Table S2. Module score gene lists

Genes (200): VSTM4 CAPG TTC3 PDE7A IGFBP6 ICA1L ZNF345 MAF ULK1 CMTM4 WDFY2 ZNF565 TMEM260 YY2 GSTA4 SUSD6 DNAJB5 PLEKHO1 RUNX3 FHIP1B ZNF513 ARIH1 CLCN6 TASL SDK2 ZC3H12B CYSLTR1 CNNM4 TMEM127 MSL2 SLC60A2 ZNF827 ACOX1 GNG10 PIGO DUSP6 RAD52 CEPT1 CERS4 MGRN1 DCBLD1 AGO3 DENND1C ZNF169 ARID2 MFSD8 SPON1 ZNF570 CPNE3 DYNC2I1 SNRK WDR37 NOMO3 BCL2 MARK4 CD53 ABI2 FBXO36 DENND6B MYO15B EPHB6 CASP8 MAPK6 SYTL3 ZNF500 CARF TES ZNF383 FXYD7 ZNF836 KAT6B ZNF43 VPS18 ARHGAP5 TRIM3 ZNF319 ARID4A FAT3 IFFO2 RNF19A HYCC2 RAPGEF6 LZTFL1 C2CD2 ZNF66 SATB1 CLSTN3 FAM78A RAB11FIP4 JAM2 ACY3 ICAM1 FSIP2 C6orf62 CALHM2 LMTK2 FAM168A ZNF793 MIDN HOXA4 MEIG1 CREG2 PTK2B PTPN4 XYLT1 ATP6V1G2 BCO2 DENND4C NREP MALT1 PILRB ZNF254 RABL2A HCST ZNF527 GNPTG CLNK SUPT3H ITGAL ACP5 ZFYVE16 EPCIP RBM4 RNFT1 NBPF12 RASAL3 ECHDC2 NEGR1 IRF2BP2 SLC67A1 RERE DOLK FMNL1 RAP1GAP2 ZKSCAN4 DENND1B U2AF1L4 CHRDL1 NPTX2 JARID2 TMEM229B TNFRSF18 FRMD4A ZNF471 CUX1 VPS13B TMEM273 PCGF1 KAT2B STK17B KATNIP CABIN1 GBA2 FUT7 CCDC92 CCR7 C1QTNF12 SEMA4D TRIM66 RAB39B WAC ZNF419 SGPL1 VSIR THAP6 ARHGAP44 ZNF624 MEMO1 TRIM45 MREG LILRB3 IFI44 DNMT3A KCNK17 PAM PALLD UBE2R2 CDKL5 TNFRSF4 TBC1D10A SLC4A8 ADAR SLC18B1 NOTCH1 NFIL3 ATAD2B LY96 ZNF75D ATP10A DENND11 SERTAD2 TIAM2 SARAF S1PR2 RORB BCL9L WHRN DPYD DDHD1 NEK6
Column: mmc3.xlsx-supp_table_4-Unnamed_10
Caption: with the AddModuleScore function. A list of all module scores can be found in **Table S2**  Table S2. Module score gene lists

Genes (181): MATR3 KRABD4 ERAP2 GAB2 MN1 AOX1 B3GNT2 TMEM210 ANKRD46 LRRC26 CYGB TTC9C BCL11A PRKAA1 MOB3A MAN1A2 NRXN2 FAAH ZNF771 HSD17B6 AGPS ZFYVE1 LPAR6 SLX4IP FGD6 TBKBP1 MED13L HCFC2 SMAD7 RAB5B RTL10 TAPBPL BLCAP UEVLD PCSK7 ARHGAP25 GANC KRABD3 TRIM56 ZNF292 CROT NPC1 RARRES2 OAS2 TARBP1 R3HDM2 MYCBP2 STAP2 OPRL1 ADA TBC1D16 CAPS2 ABCG2 MAN1A1 IFIT5 CLIP2 PLK3 ZEB1 ZNF71 TNFSF4 ITGA4 CFAP92 RNF170 TMEM187 NIPSNAP3B ANKS3 EFCC1 THSD1 AFF1 INPP5E GSDME SYNJ2BP RANBP6 KCTD13 PEX26 SPRY2 MAP3K9 PLA2G1B DOP1A PTGER2 TIGD5 PALM2AKAP2 PRORP IL7R ZSCAN29 SIDT2 TRPM2 SPRY1 TNFSF8 FOXK1 LY9 ZNF574 ERMARD VAV3 ZNFX1 SH3KBP1 LTO1 UMODL1 CUBN GNA12 TMEM79 ATP1A3 ZNF70 ZSWIM9 SLC60A1 ZMAT3 MKLN1 C4orf36 DISP2 ANKIB1 KCTD2 ZC4H2 GGT5 THAP5 RTN4R ZNF416 GPR150 SMAGP PARP14 ZNF875 SH3RF1 TRAFD1 UNC5CL SLC9B1 CCDC122 RGL4 CLCN3 ZNF772 PAM16 CELF1 LIN7B ZNF141 CASTOR1 TMEM200A CNIH3 TMEM123 PLXNA3 LRRC2 KLF6 ADAM17 ZDHHC18 ODF2L KBTBD4 ARL17B CBL PANX2 MSI2 BAHCC1 ETS2 LAIR1 ELK4 ZNF117 TRRAP C22orf15 LYSMD1 TRANK1 SAP25 ARHGAP26 ZNF26 PAN3 EFR3A GPR75-ASB3 S100Z ENAM AMPD2 DNAI4 SCAI HHAT SEMA6B DND1 MIGA1 PMAIP1 SPACA9 CD200 FNBP1 LRCH1 LRRN2 TBCK PLGLB1 SCN3A MFAP4
Column: mmc3.xlsx-supp_table_4-Unnamed_11
Caption: with the AddModuleScore function. A list of all module scores can be found in **Table S2**  Table S2. Module score gene lists

Genes (185): ANXA1 JAGN1 IL18RAP CCL13 IL15 RHOG SRP54 C3AR1 CCL3 C5AR1 PECAM1 PIK3CG KMT2E IL1A LEF1 RAC1 SLC37A4 EMP2 BST1 STXBP2 CCL23 CXCL13 CD177 UMOD CD99L2 FCAR AXL PF4V1 CCL25 EDN2 EDN1 ADAM17 TNF CCL4 MDK SYK F2RL1 CD99 PIK3CD PREX1 IL1B S100A12 PRAM1 DHRS7B PRKCD ADAM8 PIKFYVE DPEP1 DNASE1 IL1R1 JAML CAMP CCL3L3 RHOH SELENOK LBR PLA2G2A XG PRG3 CCL22 CXCL1 PLPP6 CCL20 BAP1 CCL7 HCAR2 ITGB2 THBS4 CAMK1D CCL16 CXCL9 CCL26 SAA1 SCNN1B LGALS3 JAM3 IL6 GBF1 CCL14 MTHFD1 TIRAP CXCL3 CD300H CARD9 UMODL1 CTSG XKR8 LILRA2 EDN3 CCL24 CXCR1 GP2 CXCL2 CCL11 BSG PPIA ELANE PTAFR CCL18 S100A8 NOD2 MPL CSF3R TGFB2 MCOLN2 FUT7 VAV1 CSF1 CD74 IL18 CCL5 NLRP6 CCR7 ACE CXCL6 CCL17 MYD88 SH2B3 TREM1 CXADR BCR IRAK4 DAPK2 CKLF CCL3L1 STXBP3 PRTN3 CXCL8 CX3CL1 CXCR2 CCL2 PIP5K1C EVI2B DNASE1L3 NCKAP1L RAC2 TRAF3IP2 CXCL5 BTK CCL4L2 ITGA1 CCL19 MPO FCER1G GCNT4 CCL21 MOSPD2 CSF2 PF4 TYROBP RIPOR2 SLC7A11 PPBP XCL1 WDR1 IL23A ARG1 PPIB ITGA9 DNM1L CXCL11 CCL15 LBP ANXA3 AZU1 VAV3 CCL1 S100A9 XCL2 VAMP7 PLA2G1B IL6R PDE4B C1QBP HMGB1 CXCL10 MERTK MCU ITGAM CCL8 FASN FUT4 RTN4 PIK3CB MPP1
Column: mmc3.xlsx-supp_table_4-Unnamed_13
Caption: with the AddModuleScore function. A list of all module scores can be found in **Table S2**  Table S2. Module score gene lists

Paper: PMC10545484 (part 4 of 4)
